Paper: PMC5896562 (part 57 of 67)
Gene lists read by software from the paper's tables and supplementary files (Rummagene). Names were converted to human gene symbols, whatever the organism studied; row order is not kept.

Column: NIHMS882515-supplement-Supp_Table_4.xlsx-GSEA_Genesets_Analyzed-Unnamed_227
Caption: to annotate differentially enriched biological pathways (Fig. 2b, c, Extended Data Fig. 4, and **Supplementary Table 4a–f**)
Genes (285): ABHD14B, ACSL4, ADAMTS1, ADARB1, ADCY9, ADGRV1, AGFG1, AK2, ANP32A, APAF1, APEX2, ARF6, ATXN3, BACH1, BBX, BCAT2, BCL6, BFAR, BIK, BLMH, BLOC1S1, BPHL, BST2, C4orf46, CALR, CAMSAP2, CARHSP1, CBLL1, CBS, CCNE1, CCNE2, CDK7, CEBPG, CHD7, CHST2, CLTB, CNPY3, COL8A2, COPE, COX6C, COX7A2, CPSF2, CPSF3, CPSF4, CREB3, CSRNP1, CTSA, CYB5B, DAB2IP, DAD1, DAP, DBT, DDX18, DGKG, DLG1, DNAJC12, DOCK4, DPF2, DR1, DRAM1, DRC8, DTNA, DUSP6, DYNC1I1, EEF2, EFHD1, EIF4E, EIF4G2, EIF4G3, EIF5A2, ELOF1, ENDOD1, EPB41, ERN1, ETS1, FAIM2, FANCC, FEN1, FHL1, FN1, FNIP2, FOSB, FOSL1, FUS, GALNT2, GALNT7, GAPDH, GDI2, GEM, GJB2, GLA, GLDC, GNB4, GTF2H3, GYPC, H1-2, HASPIN, HCN3, HIF1A, HJURP, HMGB3, HMGCR, HNRNPA2B1, HPS3, HSD17B12, HYI, IFIT1, IFITM1, IFT122, IGF2R, IP6K1, IRAK1, ISCA2, ITGAV, ITGB5, ITIH6, KAT2B, KCNH2, KIF13B, KIF1B, KIF21B, KIN, KNSTRN, KPNA2, L3MBTL3, LGALS1, LSM14A, MADD, MAP3K6, MAPK8IP1, MCAM, MED10, MEGF9, MEIS2, MELK, MEST, MLF1, MMD, MSH2, MT1A, MT1F, MTF2, MTMR3, MTMR4, MTUS1, MYB, MYO1E, NDUFA9, NFIB, NFKBIA, NFYA, NIBAN1, NINJ1, NOL8, NPR3, NR4A2, NRGN, NRIP1, NRIP3, NUCB2, OPA1, ORC2, OTUD7B, OXR1, P3H1, P4HTM, PA2G4, PAIP2B, PARD6G, PBX3, PCLAF, PDE4DIP, PDXK, PEX6, PIK3R1, PITPNM1, PKM, PLAT, PLEC, PLK1, PMF1, PMP22, POLR3C, POLRMT, POP7, POSTN, PPARD, PPFIBP1, PPIB, PPM1L, PPP1R9B, PPP2R5C, PPRC1, PRKX, PRMT2IP, PSD3, PSMB5, PSME2, PTPN12, PUM3, RAD54L, RAE1, RBM4, RCAN2, RCOR3, RGL1, RHOT1, RMND5B, RND3, RNF167, RPL3, RPL35A, RPL37A, RSBN1, RSU1, SACK1D, SAP18, SCAF11, SCRIB, SDHB, SDHC, SESN1, SESN2, SFRP2, SGK1, SH3GLB1, SKA3, SLC19A1, SLC23A2, SLC25A44, SLC33A1, SLC39A14, SLC4A11, SLC4A3, SMYD2, SNRNP27, SNX10, SNX3, SORL1, SP1, SPATS2, SPHK2, SRA1, SRC, SRCAP, SRSF10, SUB1, SUCO, TAF6L, TBC1D4, TBCD, TCP1, TGDS, TGFBR2, THAP11, TK2, TMEM106C, TMEM109, TMEM14B, TMEM245, TMF1, TNFSF13B, TOMM34, TOR1A, TOX, TPST2, TRIB1, TRIP13, TSPO, TUBA1C, UGT8, UHRF1, UMPS, VAPA, WEE1, WNT3, XRCC2, YBX1, ZBED6, ZEB1, ZNF213, ZNF232, ZNF280D, ZNF708, ZWILCH

Column: NIHMS882515-supplement-Supp_Table_4.xlsx-GSEA_Genesets_Analyzed-Unnamed_228
Caption: to annotate differentially enriched biological pathways (Fig. 2b, c, Extended Data Fig. 4, and **Supplementary Table 4a–f**)
Genes (285): AAMDC, ABTB1, ADAM9, ADCY7, AGPAT3, AIFM1, AKAP7, AKTIP, ALCAM, APBB2, APOE, ARFGAP2, ARHGEF11, ARL4A, ARMCX2, ARPP21, ARSD, ASAH1, BAX, BBS1, BBS5, BBX, BDH2, BEX4, BLTP1, BNIP3L, BPTF, BTG2, BUB1, CACFD1, CAPNS2, CBFB, CCNG1, CD55, CDADC1, CDH3, CDK13, CDK2AP1, CEBPZ, CHD2, CHRM1, CHST7, CKMT1A, CNOT9, COL11A1, COMMD7, COPE, COPS5, CRABP2, CTBS, CXADR, CYB5R1, CYP51A1, DAGLA, DBT, DCAF12, DCLK2, DDHD2, DDR2, DDX17, DECR1, DHCR7, DHFR, DHRS2, DIAPH3, DNAJC22, DNM1, DOCK10, DPH3, DRAP1, DSCAM, DYNLL1, EBNA1BP2, EFHC1, EGR1, ELOVL5, ELP5, EMC9, ETFB, EXOSC10, EXOSC7, FADS3, FAF1, FASTK, FBXL5, FGFR2, FN3K, FREM2, FUBP1, FUS, FYN, GADD45G, GALNT1, GEM, GLRB, GLYCTK, GMFB, GNAI3, GOSR1, GPR176, GPX8, GRAMD4, GRHPR, GRWD1, GSK3B, GSPT2, GSTM2, GTF3C4, HACD3, HAGHL, HCFC1, HDAC9, HERC6, HM13, HNRNPK, HOOK3, HSD17B11, HSP90AA1, HSPD1, ID2, ID3, IDI1, IGF1R, IGF2BP2, IGFBP5, IPO7, IRF2BP2, IRF7, JUNB, KAZALD1, KCTD10, KLF12, KLF5, KLHL5, KPNA2, KRCC1, KRTCAP2, LARP7, LCAT, LEPROTL1, LNPK, LTK, LYPD3, MAEA, MAGEF1, MAP1S, MAP4, MAP4K5, MAPK8IP1, MAPRE1, MARCKS, MATR3, MAVS, MET, MGST2, MLLT10, MPHOSPH9, MPPE1, MRPS12, MSH5, MYO10, MYO1C, MYO5B, NAMPT, NBN, NCAPG, NCK2, NDUFA6, NEK6, NFIX, NLGN4X, NME2, NRP1, NSUN4, NUDT1, NXN, OAF, PCSK7, PCTP, PDCD10, PDE4B, PER3, PGM3, PHYH, PICK1, PIK3R2, PLD2, PPARGC1B, PPIA, PPIF, PPP1R9B, PRIM1, PRMT1, PRPF4, PRR16, PSMB4, PSMB6, PTCD2, PTTG1IP, PYCARD, RAB6A, RAD51AP1, RAI14, RAP1A, RAP1GAP, RB1, RCC1L, RETREG3, RFXANK, RHOT2, RNF2, RNF7, RNGTT, RPL37, RPS15A, RRM2B, RRP8, RSRC2, RTCA, RUNX1, RXYLT1, S100A13, SAC3D1, SECISBP2L, SEH1L, SEMA3B, SERPINH1, SGK2, SIX1, SLC12A9, SLC16A2, SLC25A13, SLC26A11, SLC33A1, SLC35A1, SLC45A3, SLC5A3, SLITRK1, SLMAP, SLPI, SNRNP40, SNRPB, SNRPD3, SOAT1, SOBP, SPATS2, SPC25, SPRY1, SRA1, SRPK1, SRSF3, STBD1, STEAP3, TACC1, TAF10, TAP2, TAPBP, TBCC, TFAM, TIMELESS, TIMM23, TIMP3, TK1, TLR2, TMA7, TMEM176B, TMEM38B, TMUB1, TNPO3, TOP2A, TOR1B, TRIOBP, TSC22D1, TSKU, TSPO, TTYH2, TUBA4A, UBE2A, UBE3C, UBP1, USP7, ZFP91, ZNF223, ZNF281, ZNF711

Column: NIHMS882515-supplement-Supp_Table_4.xlsx-GSEA_Genesets_Analyzed-Unnamed_229
Caption: to annotate differentially enriched biological pathways (Fig. 2b, c, Extended Data Fig. 4, and **Supplementary Table 4a–f**)
Genes (282): ABCB8, ABCF2, ABHD8, ACAT2, ACSL1, ACVR1, ADAM19, ADAMTS1, ADARB2, ADH5, AGPAT4, AHSA1, AKT1S1, ALDH16A1, AMD1, ANGPTL4, ANKRD13D, ANXA2, APBA2, APBB1, APLP2, APOE, ARHGAP1, ARHGAP19, B3GAT1, BCAR1, BCLAF1, BLVRB, BMP2, BPHL, CA12, CAPRIN1, CARS1, CASC3, CASP4, CAST, CBR3, CBX4, CCDC88A, CCNT1, CD59, CDK4, CDV3, CEBPZ, CENPA, CHST6, CILK1, CLK1, CMAS, CNDP1, CNKSR3, COMMD4, COQ4, COX10, CPSF1, CRABP2, CREB1, CREB5, CS, CSF1, CSPG5, CTSB, CYB561, CYB5B, CYC1, CYP20A1, DAD1, DBF4, DCAF8, DCUN1D3, DDX42, DGAT2, DHRS7, DNAJC28, DTL, DUSP19, DYRK1A, EAF2, EMC3, ENO2, EPHA2, ERCC2, ERCC3, ERO1A, FAM117A, FBL, FBN2, FEN1, FKBP5, FOXP4, FRMD6, FST, GALNT7, GAPVD1, GATB, GEMIN5, GLIS3, GLRB, GMPR2, GNB1, GOLIM4, GTF3C6, HDGF, HMGA1, HNMT, HNRNPAB, HNRNPK, HSP90B1, HTATSF1, IDH3A, IFIH1, IFITM3, IFT46, IGF1R, IKBKE, IL13RA1, ILF3, IMPA2, INCENP, INPP4A, ITGB1, KLF10, KLHL27, KPNA1, KY, LAMB1, LAMB2, LANCL2, LIG4, LIMD1, LMTK2, LPL, LRFN4, MAEA, MAF1, MAGED2, MAP2K3, MAP2K5, MAP2K7, MAP3K3, MAPRE1, MATN2, MBOAT7, MED16, METTL16, MFGE8, MIB1, MIEF1, MLLT11, MPG, MPI, MREG, MRPL19, MRPL28, MRPL4, MYO18A, NAA40, NBL1, NCOA2, NCOA6, NDE1, NDUFV2, NFKBIZ, NPAS2, NR1D2, NR3C1, NRARP, NRP2, OGT, ORC2, PAIP2B, PALS1, PCDHB15, PCNP, PCYT2, PDCD6, PDLIM1, PDLIM7, PDS5B, PDXK, PEX3, PFDN1, PFKL, PLAUR, PLEKHB1, PLIN5, PLTP, POLR2C, PPM1G, PPP1R14C, PPP4R3B, PRIM2, PRSS23, PSMB7, PSMB8, PSMD11, PSMD2, PSMD9, PTGES3, PTN, PXN, RABGGTB, RAE1, RAN, RBBP4, RBFA, RBM10, REEP1, RFK, RHOT2, RND3, RNF4, RPL37A, RPS19, RPUSD1, RRM2, RRP7A, RUFY3, SAMD4B, SCARA3, SDC4, SEC62, SEMA7A, SERPINH1, SERPINI1, SLC12A2, SLC1A1, SLC27A2, SLC43A3, SLC6A8, SMAD3, SMG5, SMIM29, SNAP23, SNRNP35, SQOR, SRSF1, SRSF7, SRSF9, SSBP2, SSH1, STOM, TAGLN2, TAOK1, TAPBP, TBCA, THRAP3, TLE3, TMCC3, TMEM126A, TMEM184B, TMEM54, TNFAIP3, TNFRSF14, TNFSF9, TOR1A, TP53BP1, TPCN1, TRIP6, TRPC4AP, TSC22D3, TUBG1, UBAP2L, UBE3A, UHRF1, UQCRH, UTP20, UXS1, VAPB, VPS37D, VPS4A, WDR20, WWC1, XPR1, YES1, YPEL3, YTHDC1, ZFP36L1, ZFP64, ZMIZ2, ZNF224, ZSWIM6

Column: NIHMS882515-supplement-Supp_Table_4.xlsx-GSEA_Genesets_Analyzed-Unnamed_230
Caption: to annotate differentially enriched biological pathways (Fig. 2b, c, Extended Data Fig. 4, and **Supplementary Table 4a–f**)
Genes (275): ABCB8, ACAA1, ACADS, ACER3, AGTRAP, AKAP10, AKAP9, ALDH5A1, ALKBH1, ANAPC10, ANXA5, APH1A, APIP, APLP2, ARCN1, ARHGEF10, ASNS, ASTN2, ASXL2, ATG3, ATP5IF1, ATP9A, ATRX, ATXN3, B4GALT2, BDH2, BID, BMAL2, BRIX1, BTAF1, C1orf54, CAND2, CAP1, CARS1, CC2D2A, CCHCR1, CD55, CD9, CDC42BPA, CDC45, CDCA5, CDK2, CHD2, CHEK2, CHPT1, CHST6, CNOT11, CNTNAP1, COA5, COL8A2, COPS2, CPOX, CRABP1, CSDE1, CSRP1, CTDSP2, CXCR4, CYB5A, DAD1, DARS1, DDHD2, DENND1B, DHPS, DKC1, DNAJC2, DOCK10, DSE, DST, DTX2, EIF2AK2, EIF5A, EPN1, EPS8, ERCC3, ERN1, EZH2, FAM13A, FAM43B, FARSB, FGFRL1, FKBP7, FOSL1, FOXO3, GALT, GBP1, GEMIN2, GFUS, GLE1, GLI3, GLMN, GMFG, GNPDA1, GOT2, GPAT4, GPR75, GPRASP3, GRIK2, GRSF1, GSDME, GSTM1, HEXA, HIPK2, HLA-E, HMMR, HNRNPUL1, HSPA9, HSPD1, IER2, IER5, IFT122, INHA, ITGB1BP1, JUP, KDM6B, KIF18B, LASP1, LCP1, LIMK2, LOX, LRP1, LTA4H, LY6E, LYPD6, MACROH2A1, MAL, MAML3, MAP3K3, MAPKAPK3, MBOAT2, MCAM, MCM2, MCM3, MCM5, MDH1, MEA1, MED30, METAP2, MKRN1, MSH6, MSX1, MT1M, MTF1, NBR1, NDRG1, NDUFB2, NFKB2, NKTR, NKX2-3, NOP53, NRIP1, NRP1, NSMCE3, OGA, OPTN, PAQR7, PAX8, PDCD2, PDE3B, PDE4B, PER2, PEX7, PGGT1B, PHACTR1, PHIP, PIGU, PIN4, PIP4P1, PITHD1, PLCG1, PLEKHA2, PLEKHM1, PLK4, PMP22, POLD4, PPIA, PPM1A, PPM1F, PPTC7, PRDX6, PREPL, PRKCE, PRRC2B, PSMB8, PSMB9, PSMC4, PTPRO, PTTG1, RAD54B, RALGPS1, RCAN2, RFX5, RGMB, RGS2, RNASE4, RNGTT, ROR1, RPL38, RRAS, RRM2, RRP15, RTN3, SAMHD1, SASS6, SCO1, SCOC, SDF2L1, SEC61A2, SEC63, SELENOW, SENP7, SERPINH1, SET, SH3TC2, SLC25A30, SLC38A12, SLC46A1, SLC47A1, SLC8B1, SLCO5A1, SMAD4, SNRPD2, SOCS5, SP4, SPTBN1, SQLE, SRGAP2, SRP72, SRSF10, SSR1, STAT5B, STBD1, SUMF2, SUPT16H, SURF1, SYNGR1, TAGLN, TBC1D24, TBCE, TCF7L1, TCFL5, TKFC, TLR2, TMEFF1, TMEM248, TMTC3, TNFRSF12A, TNFRSF1A, TNK2, TOB1, TPD52L1, TSC22D3, TSPAN31, TSPAN33, TSPAN4, TSPYL2, TTC39B, TULP4, TYMS, UBE2J1, UBTD2, UPF3A, USP13, VBP1, VCAN, VEZT, WASL, XPC, XRCC5, YWHAZ, ZBED11, ZEB1, ZNF165, ZNF225, ZNF770, ZYG11B

Column: NIHMS882515-supplement-Supp_Table_4.xlsx-GSEA_Genesets_Analyzed-Unnamed_231
Caption: to annotate differentially enriched biological pathways (Fig. 2b, c, Extended Data Fig. 4, and **Supplementary Table 4a–f**)
Genes (277): ADAMTS8, ADM, AHCYL1, AHR, AHSA1, AKT1, ALAS1, ALDH3A2, ALDOC, APC, ARHGDIB, ARL3, ARSG, ATP5F1D, ATP5IF1, ATP6V0E2, AURKA, AXIN1, BAIAP2, BAK1, BBS12, BCAS4, BCLAF1, BCOR, BCS1L, BIRC5, BTG3, BUB3, CAMKK2, CAVIN1, CBX4, CDC45, CDH1, CELSR2, CHN2, CHST12, CHTF8, CIAO2A, CISH, CLDN11, CMBL, CNOT12, COPS4, CORO1B, COX5A, COX7B, CPE, CRIP1, CTBP2, CTDP1, CTSH, CYB5D1, DAAM1, DAD1, DEGS1, DEPDC5, DHPS, DHX29, DNAJA1, DNAJB4, DPY19L1, DUSP2, E2F3, EFHC1, EGR2, EIF2AK2, ELK3, ENO2, EPHA2, ERCC2, ERN1, ETV1, FADS1, FAM234B, FGF12, FGF2, FGFR2, FLT3LG, FOXO1, FPGS, FUBP1, GAL, GALNT2, GALNT6, GAS2L3, GINS3, GLCCI1, GOLPH3L, GPC6, GPN1, GRIA3, GRINA, H4C11, HADH, HAND2, HELLS, HEMK1, HLTF, HMGXB4, HNRNPR, HSPA9, ICA1L, IFITM2, IFT25, IGF1R, IGFBP5, IL11RA, INTS1, IRF2, ITSN1, JADE1, JAK1, JAK2, JAZF1, KAT2A, KAT6B, KCNH2, KDELR2, KIAA0930, KPNA4, KRI1, KRT18, KRTCAP2, L3MBTL3, LACTB, LARP6, LHX2, LOXL2, LRP4, LRP8, LRRC61, MAD2L1, MAGOHB, MAN2A1, MANF, MAP3K2, MAPK4, MBD4, MBOAT7, MBTPS1, MCCC1, MECOM, MEIS2, MELK, METTL15, MFGE8, MGAT1, MICU1, MMP2, MRPS12, MSMO1, MYL6B, NCOA1, NCOA6, NDUFS2, NFATC2, NME1, NPAS3, NPDC1, NR0B1, NUDT4, NUP98, NXPE3, ORC2, ORC3, OSTM1, PAFAH1B2, PAG1, PCNX1, PCOLCE, PDE4C, PDGFC, PDLIM7, PDSS1, PGAP1, PGLS, PGRMC2, PHF10, PKP2, PLK3, PNPLA2, POLE3, POLR1C, PPFIBP1, PPM1L, PPP4R2, PRKD1, PRMT1, PRPF6, PRPF8, PSEN1, PSMB5, PSMB9, RAB14, RAB8B, RAD1, RALBP1, RBP7, RCAN3, RCC1L, RERG, RGS16, RHOQ, RIMS2, RIN3, RPL18A, RPL28, RRM2, RRP1, RRP1B, RRP7A, RTP4, RUBCN, SAR1B, SAXO6, SCAND1, SCN9A, SEC22A, SELL, SERINC1, SGK3, SH3RF1, SKA3, SLC12A7, SLC2A4RG, SLC9A5, SMAD2, SMAD9, SMIM14, SNF8, SP4, SPON1, SRRM2, ST3GAL6, STK10, STK17B, TAF15, TAF6L, TAMM41, TARDBP, TAX1BP1, TBX2, TCF7, TEAD4, THRA, THRB, TIMM17A, TM9SF3, TMED5, TMEM135, TMEM8B, TMPO, TRAPPC4, TRAT1, TRIM16, TRIP6, TRMT9B, TUBA4A, TXNIP, TXNL4A, TYK2, UBA52, UBB, UCP3, VMA22, VWA5A, WDR75, WSB2, XPC, XPO1, YARS1, YWHAZ, ZCCHC2, ZNF135, ZNF217, ZNF226, ZYX

Column: NIHMS882515-supplement-Supp_Table_4.xlsx-GSEA_Genesets_Analyzed-Unnamed_232
Caption: to annotate differentially enriched biological pathways (Fig. 2b, c, Extended Data Fig. 4, and **Supplementary Table 4a–f**)
Genes (280): A2M, ACAD8, ACADVL, ACSF2, ACSL1, ACSL3, ACVR1, ADAMTS13, ADCY9, ADD3, ADGRG6, ADRM1, AFAP1L2, AGPAT2, AHI1, AK4, ALDH3A1, ALDH9A1, AMPD3, ANKRD13D, ANKRD52, AP3B1, APCDD1, ARPC1B, ARSA, ART3, ASNS, ATF3, ATP5IF1, ATP5MC1, ATPSCKMT, AURKB, AZIN1, BACH1, BAG6, BAK1, BAX, BCL2L1, BCS1L, BLOC1S1, BNIP3, BRAF, BTG3, BUB1, CALM3, CAMKK2, CCNB2, CDH13, CDH19, CDYL, CEBPD, CEP170, CEP55, CGN, CHD2, CHST11, CLCN3, CLEC16A, COP1, COPB1, CPD, CPEB4, CRIM1, CSF1, DBI, DCBLD1, DHPS, DHRS7, DIAPH3, DNAH9, ECM1, EIF5A, EMP2, ENAH, ENO1, EPHA3, ERCC2, ERCC3, ESRP1, FADS2, FASTKD2, FBL, FCGR2A, FOXO1, FOXO4, FSTL1, G3BP2, GABARAPL1, GAL3ST1, GALNT1, GBE1, GGH, GLS, GM2A, GPC3, GPNMB, GPR158, GPX1, GPX4, GTF2B, GTF3C2, HEBP2, HPRT1, HS3ST3B1, HS6ST1, HSF2, HSF4, HSPG2, ID4, IFI44, IFIT3, IFITM3, IL1RAP, IMPDH2, ING2, IPO4, IPPK, ISCA2, ISCU, ISG20, JMJD1C, KCNB2, KHSRP, KIAA0040, KIAA1217, KMT2A, KPNA3, LANCL2, LCMT2, LDHB, LEKR1, LIMK1, LOXL3, LRIG1, LRP11, LSM7, MAFK, MBOAT2, MEN1, MMP15, MOGS, MPP1, MRFAP1L1, MRPL12, MRPS28, MYCL, MYD88, MYRF, N4BP2, NCBP2, NCKAP1, NCOA6, NDN, NDUFS4, NECTIN1, NF1, NFYA, NHLRC2, NOP56, NPC1, NRGN, NUMB, NUP160, NVL, ORC6, OSBPL1A, P4HA2, PCDHB15, PDCD5, PDHB, PEMT, PEX1, PEX3, PFN2, PGLS, PI4KA, PIK3R2, PLAAT3, PLCE1, PLK1, PLK4, PLOD3, PMAIP1, PMF1, POLR3H, POU2F1, POU4F1, PPFIA1, PPFIBP1, PPP1R12B, PPP1R2, PRKCA, PRKD1, PRPF4, PSAP, PSMB10, PSPH, PTN, PTTG1, RAB5B, RAD51AP1, RAD9A, RAI14, RASGEF1B, RCN1, RETREG1, RFX3, RGP1, RHOT1, RIDA, ROBO2, ROGDI, RPL35A, RPL39, RPS23, S100A11, SCAF11, SELL, SEMA4A, SESN1, SESTD1, SETDB1, SFXN1, SHTN1, SIPA1L1, SIRPA, SLC11A2, SLC16A6, SLC25A15, SLC27A3, SLC44A2, SNTA1, SOCS6, SPDL1, SPP1, SQSTM1, SRSF11, SSH1, SUN2, SYN3, SYPL1, TARBP1, TAX1BP1, TBC1D22A, TBL1X, TCF19, TCF25, TCN1, THAP12, TLE2, TMBIM6, TMEM248, TMEM64, TNFRSF12A, TNIK, TRAF3, TRIM2, TRIOBP, TRMT6, TRNP1, TWF2, UBAP1, UBE2D1, USP12, USP42, VAPB, VASP, VGLL3, VOPP1, WDR48, XPO7, YBX1, ZFAND2A, ZFAND6, ZMAT2, ZNF227, ZNF365, ZPR1, ZSCAN18, ZWINT

Column: NIHMS882515-supplement-Supp_Table_4.xlsx-GSEA_Genesets_Analyzed-Unnamed_233
Caption: to annotate differentially enriched biological pathways (Fig. 2b, c, Extended Data Fig. 4, and **Supplementary Table 4a–f**)
Genes (272): ABAT, ABCA2, ABCF1, AEBP1, AGPAT2, AKAP5, ALDOA, AMFR, ANG, ANKRD27, ANKRD28, ANKRD7, ANXA5, APH1B, APOE, APOLD1, AQP6, ARGLU1, ARPC4, ARPP19, ASCC3, ASNS, ATAD5, ATF4, ATF5, ATG3, ATP11A, ATP2C1, ATP6V0E1, ATP6V1D, AURKB, BARD1, BCAP31, BCL2L13, BET1L, BMPR1B, BOD1L1, BOK, BUB1, BUB1B, CABLES2, CALD1, CALR, CAMK1, CARM1, CAT, CBX1, CCNC, CDC42BPA, CDH1, CDH3, CDK6, CEBPG, CENPA, CEP83, CGREF1, CHD1, CHSY3, CLDND1, CLIC4, CMC1, CNOT3, COL6A2, CRK, CROT, CYRIB, DAPK3, DDR1, DESI1, DGKA, DIPK2A, DLGAP5, DMRT2, DOCK5, DPF2, DPH3, DPYSL2, DRC9, DSCC1, E2F8, EFHD2, EIF5A, ELOVL2, EML4, EMP2, ERN1, EXTL1, FADS1, FANCI, FBXO9, FGFR4, FMNL2, FOXO3, FRYL, FXR1, FZD4, G6PD, GALNT3, GALNT7, GART, GAS2L1, GAS7, GCLC, GFUS, GLIPR2, GLIS2, GPAM, GPHRB, GPR75, GTF3C4, H2BC11, H3-3B, H3C2, HBEGF, HDLBP, HJURP, HLA-DMA, HNRNPA1, HNRNPC, HOMER1, HSP90AB1, HSPA1B, HSPH1, HUNK, IFI6, IFIT3, IFITM1, IFNAR2, IKBKE, IL1RAP, INF2, INPPL1, ITFG1, ITSN2, KCNAB2, KCNQ5, KDM5C, KIF15, KPNA3, KPNB1, LARGE2, LDLRAD4, LDLRAP1, LPCAT2, LPIN1, LTBP3, LTK, MARCKS, MATR3, MCM5, MDFI, MICALL2, MINPP1, MMP11, MNAT1, MPP3, MRPL40, MRPL48, MTHFD1, MTIF3, MTX2, MYO6, NAV2, NCAPH2, NCOR1, NDC80, NDUFAF4, NEDD4, NFAT5, NFIX, NOTCH2, NPR3, NR2F1, NRP2, NUDT5, NUP107, OCLN, OPTN, ORC2, PABIR2, PARP1, PARVB, PCGF5, PDPK1, PERP, PFKP, PGAP6, PIK3R2, PIR, PKIB, PLCB4, PLCE1, PLK1, POGLUT3, PPAN, PPARGC1A, PRKACB, PRKAR2B, PRKCA, PRKCI, PRR13, PRSS23, PRSS35, PRXL2A, PSMA5, PSMC2, PTGES3, PYGB, RAD17, RAPGEF2, RFC4, RIF1, RNGTT, RPL41, RPS26, RSRP1, SARAF, SCAF8, SEC22C, SEMA4F, SEPHS2, SERINC3, SERPINE2, SHANK3, SHB, SINHCAF, SIPA1L2, SIRT5, SLBP, SLC11A2, SLC25A15, SLC27A3, SLC35F2, SLC44A1, SLC66A3, SMAD3, SNRPC, SNRPD1, SPC24, SPTLC2, ST6GALNAC4, STARD10, SYNCRIP, TARBP2, TCEAL1, TDRD7, TEP1, TERF2, TF, TM7SF3, TMEM201, TMEM223, TMEM43, TMEM67, TMEM79, TNFSF13, TOP2A, TP53INP2, TRAIP, TRAK2, TRAPPC2, TUBGCP2, UBE2C, UBE2D3, UBE2E1, UBE2N, UGDH, ULK1, USP18, ZCCHC24, ZMYND11, ZNF112

Column: NIHMS882515-supplement-Supp_Table_4.xlsx-GSEA_Genesets_Analyzed-Unnamed_234
Caption: to annotate differentially enriched biological pathways (Fig. 2b, c, Extended Data Fig. 4, and **Supplementary Table 4a–f**)
Genes (267): ACADVL, ACOT13, ADA2, ADAMTS4, ADARB1, ADCY7, ADGRB2, ADORA2B, AHNAK, ALAS1, ALKBH1, ANGPTL2, ANKRD54, ANLN, AP4S1, APC, APEX1, ARHGAP12, ARRDC3, ASL, ASS1, ATP5MC3, ATXN1, AVEN, BAX, BCL6, BCS1L, BEX4, BIN3, BLTP1, BLZF1, BMI1, BMP2, BMPR1A, BNIP3L, BPNT2, BRSK2, C22orf39, C3orf62, C9orf85, CACNB2, CALCOCO2, CALM1, CCDC93, CCNYL1, CD2AP, CD302, CD58, CD59, CD83, CDC6, CDK2AP1, CEBPG, CHAF1B, CHD4, CKB, CKLF, CLTA, CMTM7, COL4A5, COMMD7, COX8A, CPSF3, CRYZ, CSPG4, CSTF3, CTTN, CYP1B1, DACH1, DCC, DCUN1D1, DCXR, DHCR24, DHX34, DKK3, DLAT, DMD, DNAJB5, DPH6, DRAP1, DUSP1, DYNLL1, DYRK1A, EBP, EHF, ELL2, ELOVL4, EPHA2, ERLIN2, ERO1A, ERP44, ESS2, ETV4, EZH1, FAAP20, FAM32A, FBXL18, FGFR3, FIGNL1, FMNL2, FNDC3A, FOXO4, FRMD4B, GALE, GALNT6, GART, GBA2, GCLM, GIGYF2, GM2A, GNAS, GPC1, GPN3, GTF2A1, GTPBP2, HMGN4, HNRNPA1, HOXB13, HSDL2, HSPA9, IDS, IMMT, ISG15, ITSN2, JADE1, JAZF1, JUND, KAT8, KCNC4, KDELR2, KPNA1, LAPTM5, LGALS8, LRP12, LSM5, LYPD3, MAD2L1, MAP2, MATN4, MED6, MICB, MKI67, MMP14, MOCS3, MRPL58, MSH6, MT1G, MTMR14, MUL1, MYH10, NCAPD2, NCOA6, NDUFV1, NF1, NFATC2, NFE2L2, NFYC, NGDN, NOTCH1, NPRL2, NRIP1, NRP1, NUP50, NUP62, NUP98, OIP5, OSBPL8, OSER1, PAIP2B, PANX1, PC, PDCD6, PDHA1, PEX13, PFDN4, PFKP, PHF7, PIR, PLA2G4A, PLAT, PLEK2, PLEKHF2, PLIN2, PMAIP1, POFUT1, POLD1, POU3F2, PPDPF, PPME1, PPP1R16B, PPP4R3B, PPWD1, PRDX1, PRDX4, PSEN2, PSMC1, PSTPIP2, PTPRS, PTTG1, RAB12, RAB40B, RAD21, RHBDF1, RHOBTB3, RIPK1, RMND1, RND3, RNF125, RNF145, RNF214, ROBO2, RPL14, RPL36A, RPP38, RYBP, SBDS, SDHA, SEC63, SELENOI, SELL, SGK2, SIK3, SIPA1L1, SLC25A24, SLC7A1, SLIT2, SMARCA5, SMC5, SNRPD1, SORL1, SPATA6, SPC24, SPNS2, STK17A, STUB1, STX12, STX1A, SUMF1, SV2A, SYNCRIP, TACC2, TAGLN2, TCF12, THBS1, TIMP3, TM2D1, TM9SF2, TNPO2, TRIAP1, TRMT9B, TTC39A, TTF2, TUG1, UVRAG, VDR, VIM, VWF, WDHD1, WEE1, YME1L1, ZBED8, ZCCHC14, ZFYVE16, ZNF230, ZNF317, ZNF367, ZNF395

Column: NIHMS882515-supplement-Supp_Table_4.xlsx-GSEA_Genesets_Analyzed-Unnamed_235
Caption: to annotate differentially enriched biological pathways (Fig. 2b, c, Extended Data Fig. 4, and **Supplementary Table 4a–f**)
Genes (270): ABHD11, ACIN1, ADAMTS1, ADD3, ADGRG6, AGFG1, AGPAT1, AKAP9, ALKBH6, ANAPC15, ANKMY2, ANXA1, ARG2, ARID5B, ARL6IP5, ARRB1, ATP5MC3, ATXN2, AZIN1, B3GALNT1, B3GAT3, BCKDHA, BCL2L11, BCL2L2, BIRC3, BMP6, BRSK1, BUB1B, C18orf21, C1orf21, CAD, CALM2, CALML4, CAMSAP1, CAMTA1, CCNF, CCNG2, CD109, CD82, CDC7, CDH11, CEP57, CERS4, CITED2, CLCN3, CNDP2, CNOT9, CNPY3, CNRIP1, COPE, CPD, CPNE3, CST3, CTBP1, DAP, DBNL, DCT, DDA1, DDX6, DLX5, DNAAF2, DNPH1, DPF1, DUT, E2F4, EDARADD, EEF1AKMT3, EHD1, EHD4, EIF4A1, EIF5A, ELAVL1, ENTPD4, ERI2, EXOC1, FADS2, FAM111A, FAM20C, FAM241B, FANCG, FASN, FBXL3, FBXO11, FKBP9, FOSB, FOSL2, FOXO3, FUCA1, FZD2, GALNT5, GAS2L3, GCLC, GDNF, GOLT1B, GPSM2, GRIK3, H1-5, H2BC5, HDAC3, HDGF, HGSNAT, HPS4, HSD17B11, HSP90B1, HSPA8, HSPA9, HTATSF1, ICAM2, IFT140, IFT20, IGF1R, IGFBP2, IGFBP4, INVS, IPO5, IQGAP1, JAM3, KATNA1, KDM3A, KIAA0232, KIF14, KLF7, KPNA2, L3MBTL1, LARS2, LASP1, LGALS3, LITAF, LNP1, LOX, LOXL2, LPIN2, LRRC37A2, MAGED1, MAMDC2, MAP4K5, MAPK1IP1L, MAT2A, MAVS, MBTPS2, MIDN, MIF, MINK1, MIS18BP1, MLH1, MMP15, MRPL13, MRPL42, MRPS23, MT1X, MYBL2, MYH10, NAGLU, NCOA3, NEDD9, NF1, NF2, NFATC1, NFATC2, NFATC3, NFIC, NFYB, NLRX1, NOAZFP, NOLC1, NUDT1, OPN3, PAQR3, PAWR, PDPK1, PEG10, PEX11A, PFN1, PHF5A, PHLDA1, PHTF2, PKD2, PLXNB2, PMVK, PNPLA2, PNRC1, PPIL3, PPP4C, PREP, PRKAG1, PSMC2, PSMC6, PTER, PTPRE, RAD51B, RAI14, RANBP2, RBBP4, REC8, RIN2, RNF19B, RNF7, RPL23A, RPLP0, RRM1, S100A4, SCARA3, SCARB1, SCD, SCHIP1, SCIN, SCNM1, SCO1, SEC24D, SEMA7A, SERP1, SFT2D3, SLC1A4, SLC25A33, SLC25A4, SLC38A2, SMYD3, SNAPC4, SNRNP25, SNRPA, SNX6, SORT1, SPARC, SPTBN1, SRSF1, SRSF11, SRSF12, SRSF2, SSH1, ST3GAL1, STAU2, SYMPK, TBC1D9B, TDP2, TFAP2A, TIMM8A, TLR3, TMEM167A, TMT1A, TNC, TNFAIP3, TNFRSF11A, TOB2, TOMM70, TRAF1, TRIB3, TSC2, TSPAN4, TTC27, TUBB, TUFT1, UACA, UBB, USP24, VBP1, VDAC3, VDR, VEGFA, VPS37C, VPS45, VPS54, WEE1, WWP1, XPO1, XPO5, ZBTB43, ZC3H7A, ZMAT3, ZNF655, ZSCAN12

Column: NIHMS882515-supplement-Supp_Table_4.xlsx-GSEA_Genesets_Analyzed-Unnamed_236
Caption: to annotate differentially enriched biological pathways (Fig. 2b, c, Extended Data Fig. 4, and **Supplementary Table 4a–f**)
Genes (268): ABHD2, ACOT9, ADAM10, AKAP12, AKAP13, ANGPTL2, ANK3, ANXA1, ANXA4, AOPEP, APLP2, APOBEC3F, ARFGAP3, ARHGDIB, ARPP19, ASPM, ATG4A, ATRX, ATXN7, B4GALT1, BCKDHB, BCLAF1, BEX2, BMAL2, CA2, CADM1, CALM1, CALM3, CCDC146, CCDC28A, CCM2, CCNG1, CCNT2, CD47, CD81, CDC123, CDH1, CDK2, CDK5R1, CDK9, CDKN2C, CEBPB, CENPK, CENPQ, CHAF1A, CHD3, CHD4, CHKB, CLIP4, CNIH4, COCH, COMMD1, COX15, CPAP, CPED1, CPSF6, CREB3L2, CSDE1, CYP51A1, D2HGDH, DCAF6, DET1, DIAPH1, DNAJB2, DNAJC16, DOCK9, DYNC1H1, EGLN3, EIF3L, ELF1, ELOC, EMP1, ENO1, EOGT, ERBB2, ERMP1, FHOD1, FMR1, FXN, G3BP1, GAR1, GBP1, GDNF, GEMIN5, GJA1, GNPDA1, GPHN, GRB2, GTPBP4, H2AC13, H3C4, HADHB, HAUS3, HBEGF, HDDC2, HLF, HMGB1, HMGB3, HSPA4, IFRD1, IFT74, IGF1R, IGFBP2, IGSF3, IL7R, INCENP, INTS10, INTS6L, INVS, JAG2, JMJD1C, KDM1A, KIAA1217, KIF14, KIT, KLF9, KTN1, LAMA4, LAMP2, LGALS8, LGR5, LIN7C, LRPAP1, MAFF, MAML3, MAP4K4, MAPKAPK2, MCM4, MCM5, MDM4, MED14, MERTK, MIS18A, MKRN2, MMP16, MOAP1, MPP1, MPST, MRPL35, MRPL41, MRPS30, MSRB2, MXRA7, MYL6B, MYO1E, MYO5B, NDC1, NFKB1, NFYA, NFYC, NUAK1, NUP62, OCEL1, OPA1, ORC2, OSR2, PATZ1, PCOLCE, PCYT2, PDGFC, PDK2, PDPK1, PEF1, PELI1, PERP, PEX6, PHLDB1, PIAS1, PLAAT3, PLCL1, PLD2, PLP2, PLTP, POLR2J, POP5, PPM1B, PRDX1, PRKCD, PSMC3, PSME2, PTGR1, PTPRE, PTTG1, PUS1, RAB11FIP3, RABGAP1L, RAD1, RAD54L, RANGAP1, RBAK, RBBP8, RBM14, RBM8A, RCN2, REPIN1, RHOB, RND1, RNF146, ROPN1L, RPLP1, S100A10, SAMD4A, SAP30BP, SCARA3, SCRN1, SDC4, SF1, SF3A3, SH3KBP1, SHFL, SINHCAF, SLC25A4, SLC25A44, SLC39A7, SLC7A5, SMARCA2, SMC1A, SMC4, SMNDC1, SNRNP70, SNTB1, SOD3, SPATS2L, SPTLC2, SRGN, SS18, STAM, STARD3, STK3, TCF4, TCIRG1, TEDC2, TGFA, TGFBR2, TIAM1, TOM1L1, TRAP1, TSC1, TSEN15, TSKU, TSPAN13, TYMS, UBR5, UQCRB, USP1, USP16, USP8, UTP3, VHL, VIM, VSIG10, WASHC2C, WDFY1, WDR3, YIPF3, YPEL1, YWHAE, YWHAZ, ZFP2, ZNF146, ZNF207, ZNF233, ZNF415, ZNF426, ZNF524, ZRANB2, ZSCAN18, ZSWIM8

Column: NIHMS882515-supplement-Supp_Table_4.xlsx-GSEA_Genesets_Analyzed-Unnamed_237
Caption: to annotate differentially enriched biological pathways (Fig. 2b, c, Extended Data Fig. 4, and **Supplementary Table 4a–f**)
Genes (268): AATF, ABCC5, ACP5, ACTN4, ADAM22, AGFG1, AKT1, ANKFY1, ANXA5, AP3M1, AQR, ARHGEF26, ASF1B, ATXN7L3B, BCAR3, BCOR, BHLHE40, C1R, C2CD2L, C6orf120, CALD1, CALR, CARM1, CASK, CASP8AP2, CBX5, CCDC107, CCDC28B, CCN1, CCNC, CCNE1, CDCA7, CDK2AP1, CDK4, CEBPG, CENPM, CEP57, CFDP1, CHD4, CIP2A, CITED4, CLSPN, CNOT8, CNTN1, COPS2, CORO1C, COX7A2, CRIM1, DAZAP2, DDX39A, DECR2, DNAJC1, DNM3, DPH3, DPYSL2, DR1, DYRK1A, EBP, EHD4, ELOVL5, ENSA, ERO1A, ETNK1, EZH2, F3, FAM13B, FAN1, FBXL5, FEM1C, FIGNL1, FLNB, FNDC3A, FNTA, FUS, FUT4, GAL3ST4, GATB, GATM, GCSH, GLUD1, GMPS, GNAQ, GNB2, GPR176, GPR19, GUK1, HCFC1, HMGA1, HMGB2, HSD17B4, HSPA14, HSPA1L, ICA1L, ID3, IFI27L2, IL1RAPL1, IST1, ITGA2, IVNS1ABP, KAT8, KCNC4, KDM5B, KIF22, KIF3B, KIF4A, KLF7, KLHL6, KPNA1, LAMC1, LAPTM4B, LCLAT1, LRIG1, LSG1, LSM5, MAX, MECOM, MED30, MEX3B, MFN2, MMP17, MRPL39, MRPS15, MRPS30, MTMR7, MYB, MYCBP2, MYEF2, NAP1L1, NDRG2, NEK2, NEMP1, NF1, NFATC1, NFIX, NGFR, NKIRAS2, NKX3-1, NOMO1, NOTCH2, NPAS3, NSF, NT5DC1, NUBP1, NUP98, ORC5, PAIP2B, PALD1, PANK3, PCDH7, PCNT, PDK3, PFKM, PHF23, PIDD1, PIM3, PLBD1, PLD1, PLK3, PLSCR1, PLXNA3, PLXND1, POLR1H, POLR3A, PPM1A, PRICKLE1, PRKCA, PRP4K, PRPF8, PSEN1, PSMC4, PTPRD, PUM1, PXYLP1, RAB21, RAD23B, RALGPS2, RAMP2, RANBP2, RB1, RFC1, RFC4, RFLNB, RFT1, RNF145, RPL30, RPLP0, RPLP2, RPS12, RPS25, RRAGA, SAP30BP, SEC23B, SFRP1, SIAH2, SIPA1L2, SIRT4, SLC16A1, SLC35E2B, SLC39A14, SLC44A1, SLC6A6, SLC7A8, SMAD2, SMARCA4, SMARCC1, SMNDC1, SNX17, SNX8, SOAT1, SPATS2L, SPPL2B, SPR, SPRED2, SPTBN1, SRD5A1, SRP68, SRSF3, SRSF6, STK10, STUB1, SUB1, SYTL2, TAF15, TEP1, TERF1, TGFA, TGFB2, THRA, TIMM23, TIMP2, TLCD3A, TLE3, TLE5, TM4SF1, TMC6, TMED4, TMEM134, TNC, TNRC6B, TPM2, TRAM2, TRAP1, TRIM16, TSPYL2, TTC39A, TTLL7, TTYH3, TXNDC9, TYMP, UBB, UMPS, UQCRC1, UTP20, VAT1, VCAN, VDAC1, VPS37B, WDCP, WEE1, XPOT, YBX3, YPEL2, YTHDC2, YWHAG, ZBTB33, ZMPSTE24, ZNF133, ZNF343

Column: NIHMS882515-supplement-Supp_Table_4.xlsx-GSEA_Genesets_Analyzed-Unnamed_238
Caption: to annotate differentially enriched biological pathways (Fig. 2b, c, Extended Data Fig. 4, and **Supplementary Table 4a–f**)
Genes (266): A2M, AATF, ABCB7, ACVR1, ADM, AGPAT4, AKT1, ALDOC, ALMS1, ANXA1, ANXA4, ANXA5, APEX2, ARF6, ARHGEF6, ARID5B, ASNS, B3GNT2, BAX, BCAR3, BCL2, BDH1, BET1, BRWD1, CALU, CARD19, CASP8AP2, CBY1, CCNB1, CCND3, CCNF, CD36, CD74, CDC27, CDC40, CDC42, CDK2, CDKN3, CFAP418, CHD3, CHEK1, CHFR, CNNM4, CNP, CNRIP1, CRB3, CREB1, CSGALNACT1, CSRP2, CTBP1, CTBP2, CTSL, DAD1, DCTN5, DDX11, DENND1A, DGLUCY, DHODH, DHRS7, DIS3, DNAJC6, DNM1L, DOCK9, DSC2, DST, DTNA, DYRK2, DYRK4, EBNA1BP2, EGLN2, EIF3J, EIF3K, EIF5, ETV5, EXO1, EXOC6, FAM76B, FBP1, FBRS, FBXL14, FGD4, FGL2, FH, GALNT3, GALT, GARRE1, GATD3, GATM, GBE1, GGCT, GK3, GMNN, GON7, GRB10, GSDME, GUCY1B1, HAX1, HIP1, HLA-B, HLA-DPA1, HNRNPAB, HRAS, HS6ST1, HSPA5, HTRA2, HTT, HUWE1, IFI16, IGF1R, IKBIP, ILF3, IPO11, ISCA1, ISG15, KAT6A, KIF22, KLF6, KRT10, LDAF1, LDLRAP1, LEAP2, LIF, LIMA1, LOC728392, LPGAT1, LRRN3, LSM12, LY6E, MAMDC4, MAML1, MAP2K4, MATN2, MEIS1, MEX3C, MICAL1, MMP2, MREG, MSN, MT1E, MTHFD1, MYLK, NAA15, NAV1, NBEA, NBEAL1, NCAPG, NCKIPSD, NDFIP2, NDUFA1, NDUFA5, NDUFB6, NEMP1, NR4A2, NUPR1, NXN, OLIG2, PALLD, PAWR, PBK, PBX1, PCBP2, PDIA4, PDPN, PEX3, PGM2, PHETA1, PIK3CD, PIP4K2A, PKIA, PKIG, PLPP1, POGLUT3, POLR3G, PPARA, PPT1, PRNP, PRPF31, PSEN2, PSMC5, PTBP2, PTCD3, PTGES2, PTK2B, RAI14, RAPGEF2, RASGEF1C, RBBP4, RBM5, RBPJ, RFC1, RGMB, RHOBTB2, RIDA, RINT1, ROBO1, RPA1, RPL23, RPL27, RPN1, SCP2, SEMA7A, SERPINA3, SFXN3, SHCBP1, SIK3, SIRT5, SLC27A2, SMNDC1, SOCS4, SOD2, SORBS2, SORBS3, SPATA20, SPOP, SRC, SRGAP3, SRPX, SSX2IP, ST6GALNAC4, STS, SUPT16H, SYNCRIP, TAP2, TCEAL9, TCF25, TEAD3, TFG, TGFA, TIMP3, TIPARP, TM7SF2, TMEFF1, TMEM154, TMEM50B, TNFRSF21, TNKS2, TOGARAM1, TPM1, TRIAP1, TRIB3, TRIM34, TRIM44, TSFM, TSPAN13, TSPAN4, TSPAN7, TUBG1, UBE2T, UBR2, ULK1, VCAN, VGLL4, VPS26C, VPS52, VWF, WDR13, WDR74, WDR90, WIPI1, XPO1, ZC3HAV1, ZFAND5, ZGRF1, ZNF557, ZNF703, ZNF71

Column: NIHMS882515-supplement-Supp_Table_4.xlsx-GSEA_Genesets_Analyzed-Unnamed_239
Caption: to annotate differentially enriched biological pathways (Fig. 2b, c, Extended Data Fig. 4, and **Supplementary Table 4a–f**)
Genes (268): AARS1, ABAT, ACOT7, ACTR2, ADAM9, ADM, AGAP1, AIDA, AK3, AK4, AKAP12, AKAP13, AMT, ANAPC2, ANXA4, ANXA5, APBA3, APOM, ARFGAP3, ARFRP1, ARIH1, ASF1B, ASNS, ATAD2B, ATG2A, ATP2C1, ATRX, BCCIP, BCL11A, BCL7B, BCS1L, BRAT1, C1orf50, C9orf85, CA2, CALD1, CASKIN2, CASP10, CASP8AP2, CBL, CCNA2, CCNT2, CD164, CDC7, CDK7, CELF1, CHAF1B, CLPB, CNOT7, CNTROB, COL6A2, CPEB4, CPNE2, CPNE7, CREB1, CSPP1, CTBP2, CTPS1, CYB5A, DBN1, DDRGK1, DDX11, DDX3X, DGKA, DMC1, DNMT1, DNTTIP1, DOCK11, DTYMK, DUT, ELK1, ERCC5, ERF, EVL, EXO1, FAU, FDX1, FGF13, FIGN, FNIP2, GALNT6, GATM, GINM1, GLDC, GLS, GMPS, GPHN, GPNMB, GRHPR, GSKIP, GTF2A2, H1-5, HADH, HCFC2, HELLS, HESX1, HLF, HNRNPA1, HS6ST1, HSPH1, HTRA2, HYCC1, IBTK, IGF1R, IL20RA, INPP4B, IPO7, IRF3, ITPRID2, JAZF1, JMJD6, JPT1, KDM4A, KIF11, KIF2C, KLF7, KLF9, KLHDC10, KRCC1, KRTCAP2, LACTB2, LDOC1, LGALS3BP, LIPA, LMAN2L, MAD2L1, MAFK, MAL, MAML2, MAP1LC3B, MAP3K10, MBP, MCM5, MDFI, MED25, MFAP2, MGLL, MPZL2, MROH1, MRPL23, MYOT, NBPF1, NDUFB6, NETO2, NFKBIA, NGLY1, NHERF1, NIBAN2, NR2F2, NRP2, NRXN1, NUP160, OCLN, OGFOD3, OR1E1, P4HB, PCLAF, PCTP, PDHB, PEX7, PHC2, PIDD1, PIK3R1, PIP4K2B, PLA2G6, PLAAT1, PLOD2, PLXNB2, PNPLA6, POLR1C, PPARD, PPARGC1A, PPP2R5B, PSMC3IP, PSMC6, PSMF1, PTBP1, PTGDS, PTPN11, PTPRA, PTS, PVR, QKI, RAB10, RAB13, RAD23A, RAP1GAP2, RASGRP3, RBBP7, RBBP9, RBM43, REL, RELB, RHOQ, RIT1, RNF220, RNF38, ROBO1, RP9, RPN2, RPS6KA3, RPS6KA5, RSAD1, RXRA, SAC3D1, SEC22A, SEMA4D, SERINC1, SERTAD2, SGK3, SHC1, SIDT2, SIGMAR1, SLC1A5, SLC26A4, SLC30A7, SLC4A1AP, SLC4A7, SLC7A5, SLC7A8, SLPI, SMPDL3A, SMYD3, SOCS5, SOX12, SPTBN1, SRRT, SRSF10, STARD4, SYDE2, SYNGR1, SYTL2, TBC1D9, TBL1XR1, TBL3, TCEA2, THAP12, THRAP3, TIGAR, TJP2, TMED9, TMEM121, TMEM43, TMEM97, TPM1, TPR, TPT1, TSLIG2, TSPAN13, TSPAN9, TUBA1A, TUG1, TUSC2, TXNDC9, UTP11, VHL, WASL, WNK1, WRAP73, WSB1, YPEL1, ZCCHC3, ZDHHC12, ZNF264, ZNF273, ZNF610, ZNF646, ZNF678
